Paper: PMC10011423 (part 6 of 7)
Gene lists read by software from the paper's tables and supplementary files (Rummagene). Names were converted to human gene symbols, whatever the organism studied; row order is not kept.

Column: 42003_2023_4623_MOESM5_ESM.xlsx-Maternal_Plasma_Cells-Gene
Caption: cell type against that gene’s average expression in all other cell types (Supplementary Data **2**)  Supplementary Data 2
Genes (539): A1BG, ABHD14B, ABI1, ACAP1, ACAP3, ACTR2, ADAM28, ADD1, ADORA2A, ADPGK, AFF3, AFTPH, AGO2, AHNAK, AIDA, AIM2, AKAP13, AKAP17A, AKIRIN1, AKIRIN2, ALG13, ALKBH5, ANKRD11, ANKRD12, ANKRD13A, ANKRD44, ANTKMT, AP1S2, AP1S3, APBB1IP, APOD, ARF6, ARHGAP15, ARHGAP24, ARHGAP25, ARHGAP30, ARHGAP45, ARHGEF1, ARID1B, ARID3A, ARID5A, ARPC5L, ARPP19, ARRDC2, ATF7IP, ATG101, ATP2A3, ATP2B1, BANK1, BAZ2A, BBC3, BCAS4, BCL2, BCL2L11, BCL7B, BHLHE40, BIRC3, BLK, BLNK, BOLA2, BOLA2B, BRAF, BTG2, BTK, C16orf54, C2orf69, C6orf62, CALHM6, CAMK1D, CAPN2, CASP8, CAST, CBFB, CBX6, CBX7, CCDC50, CCDC85B, CCDC88C, CCR7, CD19, CD22, CD37, CD40, CD47, CD55, CD69, CD70, CD79A, CD79B, CD82, CDC42SE2, CDK13, CDK2AP2, CDKN2D, CDV3, CHCHD10, CHD1, CHLSN, CHPT1, CHRAC1, CLK1, CMPK1, CMTM6, CMTM7, CNTRL, COCH, COL3A1, COMMD6, CORO7, COX19, CPNE5, CREBRF, CRIP1, CRK, CTSH, CXXC5, CYLD, CYP51A1, CYRIA, CYSLTR1, CYTH1, CYTIP, DAPP1, DCK, DDAH2, DDX21, DDX3X, DDX5, DDX6, DENND3, DENND4A, DERL3, DOCK11, DOP1B, DUSP18, EBF1, EEIG1, EHMT1, EIF1AX, EIF2S3, EIF3A, EIF3F, EIF4A3, EIF4B, ELF1, ELK4, ELL2, ELOVL5, EMD, EMP3, EP300, EPB41, EPS15, EVI2A, EVI2B, FAM107B, FAM76A, FBXL3, FBXW11, FCER2, FCMR, FCRL1, FCRLA, FGD2, FMNL1, FNBP1, FOXP1, FYTTD1, GABARAP, GGA2, GHRL, GLS, GNA13, GNB5, GNG7, GPBP1, GPSM3, GRK6, GSPT1, GTF2E2, GTPBP1, HERPUD2, HHEX, HIPK2, HIVEP1, HLA-DOB, HLA-F, HMGCS1, HNRNPA0, HNRNPUL1, HSF1, HSH2D, HSPA5, HVCN1, ICAM3, IDI1, IDS, IFNGR2, IFT57, IGFBP3, IKZF1, IL16, IL27RA, ILF3, INPP5D, IQGAP1, IRAG2, IRF4, IRF8, ISCU, ISG20, ITGB7, ITPR1, ITSN2, JAK1, JCHAIN, JOSD1, JUND, KCNN4, KDM2B, KDM4B, KDM6B, KLF13, KLF3, KLHL24, KLK1, KMT2A, KMT2E, KPNA1, KRAS, KYNU, LAPTM5, LMAN2, LPIN1, LPXN, LTB, LY86, LY9, LYL1, LYN, LYPLAL1, LYSMD2, MAF1, MAN2B1, MAP1LC3A, MAP1LC3B, MAP3K1, MAP3K2, MAP4K1, MARCHF6, MARCHF9, MARCKS, MBP, MCMBP, MCUB, MDM4, MECP2, MEF2A, MEF2C, MEPCE, MICU2, MIDEAS, MIDN, MKNK2, MOB1A, MOB3A, MRPL23, MS4A1, MSL3, MT-ND4L, MTDH, MTMR14, MTPN, MTSS1, MYCBP2, MYO1F, MYO1G, MZB1, MZT2A, N4BP3, NCF1, NCOA3, NCR3, NDUFA13, NEIL1, NFATC1, NFKB2, NFKBID, NIBAN3, NICOL1, NIN, NIPA2, NR1H2, NR4A1, NSD3, NT5C, NT5C3A, NUAK2, NXT1, ODC1, OGA, ORAI2, OSTC, P2RX5, P2RY10, PAFAH1B1, PAN3, PANK2, PARD6A, PARP14, PARP15, PARP8, PARVB, PAX5, PBXIP1, PCGF5, PCSK7, PDE4B, PDE7A, PELI1, PGLS, PHF1, PHF20, PHTF2, PIKFYVE, PIM2, PIM3, PIP4K2A, PIP4P1, PLAC8, PLEKHF2, PLEKHO1, PLK3, PLP2, PLXNA3, PNISR, PNOC, PNRC1, POLR2A, POU2AF1, POU2F2, PPIB, PPP1CC, PPP1R14A, PPP3CA, PPP3CC, PPP4R3A, PRDM2, PRDM4, PRKCB, PRKCD, PRKD2, PRKD3, PRKX, PRR7, PRXL2C, PTPN1, PTPN6, R3HDM4, RAB29, RALGPS2, RANBP2, RARA, RASGEF1B, RASGRP1, RASGRP2, RASGRP3, RASSF2, RB1, RBM38, RCSD1, RDH14, REL, RELB, RFX1, RGS19, RHBDF2, RHOF, RHOG, RIC3, RILPL2, RIPOR1, RIPOR2, RNASEH2B, RNASET2, RNF126, RNF138, RNF145, RNF168, RNF34, RNGTT, ROCK1, RPS6KA5, RRAGC, RRAS2, RUBCN, RUBCNL, RUNX3, S1PR4, SAMSN1, SASH3, SCAF4, SCIMP, SCPEP1, SEC11C, SEL1L3, SELENOT, SEMA7A, SENP5, SEPTIN1, SERP1, SERPINF1, SETD5, SF1, SF3A2, SF3B1, SH2B2, SH3KBP1, SHFL, SHOC2, SINHCAF, SIPA1, SIPA1L1, SKIL, SLC15A4, SLC25A33, SLC2A6, SLC30A1, SLC39A3, SMAP2, SMARCB1, SMCHD1, SMDT1, SMG1, SMKR1, SNAI3, SNN, SNX2, SNX9, SP140, SPEN, SPIB, SQLE, SQSTM1, SREBF2, SRRM2, SS18L2, SSPN, ST6GAL1, STAP1, STAT6, STK17B, STK38L, STK4, STRBP, SULF2, SVIP, SWAP70, SYNGR2, TAMALIN, TAPBP, TBC1D10C, TCF7, TCOF1, TERF2, TERF2IP, TES, TFEB, TGIF2, THEMIS2, TICAM1, TLE1, TMC6, TMED9, TMEM120B, TMEM123, TMEM154, TMEM156, TMEM160, TMEM165, TMEM243, TMEM248, TMEM258, TMEM38B, TMUB1, TMX4, TNFRSF13B, TNFRSF13C, TNFRSF14, TNIP1, TNIP2, TNRC6B, TOB2, TOR3A, TPD52, TRA2A, TRABD, TRAF3, TRAF4, TRAF5, TRIB3, TUT4, TYMP, UBA6, UBALD2, UBE2G1, UBE2J1, UQCRFS1, USP15, UVRAG, UXT, VASP, VCPKMT, VHL, VOPP1, VPREB3, VPS51, WAC, WAS, WASHC4, WDFY4, WDR74, WEE1, WIPF2, WTAP, YWHAH, ZBTB20, ZBTB32, ZBTB7A, ZC3H12A, ZFAND6, ZNF165, ZNF292, ZNF296, ZNF581, ZNF791, ZNF821, ZNF92, ZNG1E

Column: 42003_2023_4623_MOESM7_ESM.xlsx-Fibroblast-Gene
Caption: same genes could be upregulated across several cell types of a similar lineage. All 38,**4**  Supplementary Data 4
Genes (2055): A4GALT, AACS, AASS, ABCA10, ABCA5, ABCA8, ABCA9, ABCC11, ABCC3, ABCC6, ABCC9, ABI2, ABI3BP, ACACB, ACAN, ACAP3, ACE2, ACKR1, ACMSD, ACOT11, ACP7, ACSF2, ACSM2B, ACSS1, ACSS3, ACTA2, ACTG2, ACTN1, ACVR2A, ADAM12, ADAM20, ADAM33, ADAMDEC1, ADAMTS1, ADAMTS12, ADAMTS13, ADAMTS14, ADAMTS15, ADAMTS19, ADAMTS2, ADAMTS20, ADAMTS3, ADAMTS5, ADAMTS7, ADAMTS8, ADAMTSL1, ADAMTSL2, ADAMTSL5, ADARB1, ADCY3, ADCY5, ADCY6, ADCY9, ADGRA2, ADGRB2, ADGRB3, ADGRD1, ADGRL3, ADH1B, ADORA1, ADRA2A, ADSS1, AEBP1, AFAP1, AFAP1L2, AFDN, AGAP1, AGBL2, AHDC1, AHI1, AHRR, AHSG, AIF1L, AIFM2, AIM2, AJUBA, AKAP6, AKAP8L, AKAP9, AKR1B1, AKR7A3, ALDH1L2, ALDH3A1, ALG10B, ALLC, ALMS1, ALPL, ALX3, AMER2, AMH, AMIGO2, AMN1, AMOTL1, AMOTL2, AMY2B, ANGPT1, ANGPTL1, ANGPTL2, ANGPTL7, ANK2, ANKAR, ANKFN1, ANKRD1, ANKRD26, ANKRD30A, ANKRD31, ANKRD33B, ANKRD34B, ANKRD36, ANKRD36C, ANKRD50, ANKRD53, ANKRD55, ANKS3, ANKS6, ANP32D, ANTXR2, ANXA3, AOPEP, AP1AR, APBB2, APCDD1, APOA4, APOB, APOD, APOF, APOL1, APOL4, AQP11, AQP4, ARGLU1, ARHGAP20, ARHGAP21, ARHGAP24, ARHGAP28, ARHGAP32, ARHGAP39, ARHGAP42, ARHGEF10, ARHGEF12, ARHGEF17, ARHGEF19, ARHGEF25, ARHGEF26, ARHGEF6, ARID5B, ARL3, ARMC9, ARMCX2, ARMCX4, ARSI, ARSJ, ART4, ARVCF, ASAP1, ASAP3, ASB4, ASCL5, ASIC2, ASNS, ASPA, ASPG, ASPN, ASS1, ATN1, ATP1B4, ATP2B3, ATP7B, ATP9A, ATXN2, ATXN3L, AXIN2, B3GALT5, B3GLCT, B3GNT9, B4GAT1, BAG2, BAHCC1, BAMBI, BBIP1, BBOF1, BBS1, BBS4, BCAR3, BCO2, BDNF, BEGAIN, BEND2, BEND5, BEND6, BGN, BHMT2, BICC1, BIN1, BMP1, BMP4, BMP5, BMP7, BMPER, BMPR1A, BNC2, BNIP3, BNIPL, BOC, BORCS8, BPHL, BRD3OS, BRD8, BRDT, BRSK2, BSCL2, BTBD3, BTBD8, BTN1A1, C10orf120, C14orf180, C16orf89, C17orf100, C19orf18, C19orf44, C19orf73, C1QL4, C1QTNF1, C1QTNF7, C1R, C1RL, C1S, C1orf198, C1orf226, C2orf66, C2orf81, C3orf49, C4A, C4B, C4orf54, C6, C6orf132, C7, C8orf34, CABP4, CACFD1, CACNA1C, CACNA1H, CACNA1S, CACNA2D1, CACNA2D4, CACNB4, CACNG7, CADM3, CALCOCO1, CALD1, CAMK2A, CAMK2N1, CAMSAP2, CAP2, CAPN5, CAPN8, CARF, CARMIL1, CASK, CAVIN1, CBX7, CC2D2A, CCDC102A, CCDC102B, CCDC122, CCDC127, CCDC142, CCDC144A, CCDC146, CCDC158, CCDC171, CCDC180, CCDC181, CCDC183, CCDC185, CCDC191, CCDC195, CCDC198, CCDC30, CCDC50, CCDC57, CCDC74A, CCDC8, CCDC80, CCDC81, CCDC9B, CCHCR1, CCL16, CCL28, CCN1, CCN2, CCNG2, CCR8, CD200R1L, CD248, CDC42BPB, CDC42EP4, CDH11, CDH15, CDH8, CDK11A, CDK18, CDK2, CDKL1, CDKN1C, CDKN2A, CDKN2B, CDON, CEACAM19, CEACAM7, CELA1, CEMIP, CEMP1, CEND1, CEP112, CEP126, CEP131, CEP162, CEP170B, CEP290, CEP43, CEP44, CEP63, CEP89, CEP97, CERCAM, CES4A, CETN3, CFAP100, CFAP221, CFAP410, CFAP44, CFAP70, CFAP96, CFC1, CFL2, CFTR, CGB2, CGNL1, CHAT, CHCHD6, CHD9, CHEK2, CHPF, CHRM5, CHRNA4, CHRNA5, CHST3, CHST4, CIBAR1, CIMAP3, CIPC, CISH, CITED1, CKB, CLCN5, CLCNKA, CLDN10, CLDN12, CLEC11A, CLEC1B, CLIP3, CLIP4, CLMP, CLSTN2, CLU, CLVS2, CMBL, CMTM8, CNN1, CNN3, CNOT12, CNPY4, CNTFR, CNTLN, CNTN5, CNTNAP1, COL10A1, COL11A1, COL12A1, COL13A1, COL14A1, COL15A1, COL16A1, COL1A1, COL1A2, COL21A1, COL27A1, COL3A1, COL4A1, COL4A2, COL4A6, COL5A1, COL5A2, COL5A3, COL6A1, COL6A2, COL6A3, COL6A5, COL6A6, COL8A2, COL9A1, COPZ2, CPA1, CPAP, CPED1, CPLANE1, CPO, CPS1, CPXM1, CPZ, CRABP1, CRABP2, CREB3L1, CREB3L2, CRIM1, CRISP1, CRISP3, CRISPLD2, CRLF1, CRMP1, CROCC, CRTC1, CRYZL1, CSF1, CSGALNACT1, CSMD1, CSMD3, CSNK2A3, CSPG4, CSPP1, CSRNP3, CST11, CT55, CTF1, CTHRC1, CTIF, CTNNA2, CTNND2, CTSK, CTTN, CUL7, CXCL13, CXCL14, CYB5R2, CYBRD1, CYGB, CYP24A1, CYP2A6, CYP2D7, CYP2E1, CYP2W1, CYP39A1, CYP4F2, CYP4Z1, CYP8B1, DAAM1, DAAM2, DAB2IP, DACT3, DBF4B, DBN1, DCBLD2, DCDC1, DCDC2, DCLK1, DCN, DCP1B, DCUN1D2, DCX, DDAH1, DDR2, DDX43, DEFB115, DENND2A, DENND2B, DENND5B, DES, DET1, DGKH, DIO3, DIP2C, DIPK2A, DIS3L2, DIXDC1, DKK3, DKK4, DLC1, DLG3, DLGAP1, DLGAP2, DLK1, DLX5, DMD, DMPK, DMRT2, DMWD, DNAH12, DNAH7, DNAH8, DNAJC15, DNAJC21, DNAJC22, DNALI1, DNASE1, DNASE1L2, DNM1, DOCK5, DOK4, DPH1, DPP4, DPT, DPY19L4, DPYSL3, DRC4, DRD4, DSEL, DSG1, DSG4, DST, DTWD1, DTX4, DUSP19, DUXA, DYNAP, DYNC2H1, DYNC2I1, DYNC2I2, DYNC2LI1, DZIP1, EBF1, EBF4, ECHDC2, ECHDC3, ECM1, ECRG4, EDN2, EDNRB, EFCAB3, EFEMP2, EFHC1, EFNA5, EFNB2, EFNB3, EFS, EGFL6, EHBP1, EHD2, EIF2S3B, ELF5, ELN, ELOVL2, EME2, EMILIN1, EMILIN3, EML1, EML6, ENAH, ENGASE, ENO4, ENOX1, ENPEP, ENPP1, ENPP2, ENTREP1, EPB41L2, EPB41L4B, EPB41L5, EPHA3, EPHA5, EPHA6, EPHA7, EPN2, EPPIN, EPS8, ERBB4, ERC1, ERCC4, ERCC6, ERMARD, ERRFI1, ESF1, ETAA1, ETV4, EVC, EVC2, EXD3, EXOC3L4, EXT1, EYA1, EYA4, F3, F7, F9, FAAP24, FABP1, FADS3, FADS6, FAIM, FAIM2, FAM110C, FAM114A1, FAM117B, FAM120C, FAM133A, FAM149B1, FAM161A, FAM167B, FAM170A, FAM171A2, FAM217A, FAM227A, FAM227B, FAN1, FAP, FAT2, FAT3, FAT4, FAXC, FBLIM1, FBLN1, FBLN2, FBLN5, FBN1, FBXL2, FBXL7, FBXL8, FBXO17, FBXO32, FBXO40, FBXO8, FER, FER1L5, FER1L6, FERMT1, FEZF2, FFAR1, FGD1, FGF1, FGF10, FGF14, FGF17, FGF2, FGF7, FGFR1, FGFR2, FGFR3, FGFR4, FHL1, FHL2, FIBIN, FILIP1, FIP1L1, FKBP10, FKBP14, FKBP7, FLRT3, FMNL2, FMO1, FMOD, FNDC1, FOCAD, FOLR3, FOXF1, FOXF2, FRA10AC1, FREM1, FRK, FRMD3, FRRS1, FRY, FRZB, FSCB, FSD1L, FSIP2, FST, FSTL1, FSTL3, FUT6, FYCO1, FZD2, FZD4, FZD7, GABBR1, GABPB2, GABRE, GABRG1, GABRG2, GAL3ST1, GALK2, GALNS, GALNT12, GALNT15, GARNL3, GAS1, GATA4, GATA5, GATA6, GCK, GDF6, GDNF, GDPD4, GFPT2, GFY, GGCX, GGT5, GGT7, GIPC1, GJA1, GJA10, GJB7, GJD2, GLI2, GLI3, GLIPR1L1, GLIS2, GLP2R, GLRB, GLS2, GLT8D1, GLT8D2, GNA11, GNA14, GNAI1, GNG10, GNGT1, GOLGA2, GOLGA6L7, GPC1, GPC3, GPC6, GPHB5, GPM6B, GPR135, GPR151, GPR153, GPR25, GPR45, GPR78, GPRASP1, GPRC5A, GPSM1, GPX2, GPX3, GPX8, GRB10, GRHL1, GRIA4, GRIK1, GRIN2A, GRIP2, GSDMC, GSG1, GSG1L, GSTM3, GTF2IRD1, GUCY1A1, GUCY1A2, GUCY1B1, GXYLT2, GYG2, H2BW2, H6PD, HAAO, HAND2, HAO2, HAPLN1, HAS2, HAS3, HAUS7, HDAC8, HDAC9, HDGFL2, HEATR5A, HECTD4, HEMK1, HEMK2, HERC5, HEYL, HGF, HHIPL2, HIBCH, HIF3A, HMGCLL1, HMX3, HOATZ, HOXA10, HOXA11, HOXA13, HOXC10, HOXC4, HOXC6, HOXC8, HOXC9, HPX, HS3ST6, HSCB, HSD17B2, HSD17B6, HSD3B2, HSF4, HSPA12A, HSPA12B, HSPA2, HSPB2, HSPB6, HSPB7, HSPG2, HTR2C, HTR3E, HTR4, HTRA3, HUNK, HYAL4, HYI, ICA1L, ID4, IFFO1, IFITM10, IFT122, IFT140, IFT172, IFT25, IFT38, IFT54, IFT56, IFT81, IFT88, IGDCC4, IGF2, IGF2BP1, IGF2BP2, IGFBP1, IGFBP2, IGFBP3, IGFBP5, IGFL2, IHO1, IKZF4, IL15RA, IL17RC, IL18R1, IL19, IL2, IL25, IL33R, IL6ST, INMT, INSC, INTS11, INTS2, INTU, INVS, IP6K3, IQSEC3, IRS1, IRX3, IRX4, IRX6, ISLR, ISM1, ITGA1, ITGA11, ITGB1BP2, ITGBL1, ITIH5, IZUMO2, JAK2, JAM3, JKAMP, JMJD4, JPH2, KANK2, KANK4, KAT6B, KATNAL1, KAZN, KCNB2, KCND3, KCNE4, KCNH5, KCNIP4, KCNJ12, KCNJ6, KCNK1, KCNK16, KCNMA1, KCNQ2, KCNS3, KCNT1, KCTD11, KCTD2, KCTD3, KCTD6, KDELR3, KDM4E, KEL, KHDC1, KIAA0040, KIAA0513, KIAA0753, KIAA1328, KIAA1614, KIF26A, KIF26B, KIF27, KIF7, KIRREL1, KITLG, KIZ, KLF15, KLHL27, KLHL31, KLHL4, KLHL42, KLK14, KNDC1, KNG1, KRABD3, KRT24, KRT25, KRT32, KRT39, KRTAP15-1, KSR1, L3HYPDH, L3MBTL1, LAMA2, LAMA4, LAMA5, LAMB1, LAMB2, LAMC1, LAMC3, LANCL2, LAPTM4B, LARP6, LCAT, LCN8, LCNL1, LDB3, LDLRAP1, LGI1, LGSN, LHFPL5, LHFPL6, LHX9, LIFR, LIMA1, LIMS2, LIPM, LIX1, LMCD1, LMF1, LMO4, LMO7, LMOD1, LMX1A, LNX1, LONRF2, LOX, LOXL1, LOXL2, LOXL4, LPAR1, LPIN1, LPIN3, LRCH2, LRIG2, LRP11, LRP4, LRRC10B, LRRC17, LRRC2, LRRC24, LRRC3, LRRC37A3, LRRC42, LRRC49, LRRC53, LRRC66, LRRC7, LRRC74B, LRRC75B, LRRN2, LSMEM1, LSS, LTBP2, LTBP3, LTBP4, LTF, LTN1, LUC7L3, LUM, LURAP1L, LYPD4, LYPD6, LYSMD1, LZTR1, MAEL, MAG, MAGEA11, MAGEL2, MAGI2, MAGI3, MAMDC4, MAN1A1, MAOB, MAP1A, MAP1B, MAP1LC3C, MAP2K5, MAP3K12, MAP3K6, MAP4K5, MAP6, MAP7D3, MAP9, MAPK8IP2, MAST2, MATN2, MBD5, MBIP, MBLAC1, MBNL2, MBNL3, MBOAT4, MBTPS2, MC2R, MCC, MCIDAS, MCMDC2, MCTP2, MDFI, MDK, ME3, MED7, MEGF6, MEIS1, MEIS2, MEOX1, MEST, MFAP2, MFAP4, MFGE8, MGAT3, MGP, MICAL3, MICU3, MID1, MINAR1, MINDY4, MIPEP, MIPOL1, MISP, MKRN3, MLH3, MLIP, MLPH, MMP16, MMP2, MMP23B, MMP28, MOBP, MORC4, MOSMO, MOSPD1, MPDZ, MPHOSPH8, MRC2, MRGPRF, MRGPRX3, MRNIP, MROH2A, MRTFB, MS4A13, MSC, MSMB, MST1R, MSX1, MTA3, MTARC2, MTCL1, MTERF2, MTRES1, MTUS2, MUC16, MUC2, MUC20, MUSK, MXRA8, MYH10, MYH11, MYH13, MYL3, MYL9, MYLK, MYO10, MYO15B, MYO18A, MYO1B, MYO1C, MYO1E, MYO9A, MYOCD, MYOM1, MYOZ3, MYRF, NAA11, NAALAD2, NACAD, NADK2, NALCN, NANOG, NAT16, NAV2, NBPF1, NBPF15, NBPF26, NBPF3, NBPF9, NCKAP1, NCKAP5L, NDN, NEB, NEBL, NECAB1, NECAB3, NEGR1, NEXN, NFASC, NFAT5, NFATC4, NFIA, NFIB, NFIC, NFIX, NFXL1, NHERF2, NID1, NID2, NIF3L1, NINL, NISCH, NIT2, NKD1, NKD2, NKX2-3, NKX3-2, NLGN2, NLRP9, NNMT, NOD1, NOL3, NOS1, NOS1AP, NOTCH3, NOX5, NPFFR2, NPHP1, NPHP3, NPR2, NPY1R, NQO1, NR2F1, NR2F2, NR3C2, NRAP, NRBP2, NRCAM, NRDE2, NREP, NRSN2, NRXN2, NRXN3, NSG2, NT5DC3, NTM, NTRK3, NUAK1, NUMBL, NUP85, NUPR1, NWD2, NYNRIN, OBSL1, OCA2, ODAD4, ODF1, OGFOD3, OLFML1, OLFML2A, OLFML3, OLIG3, OMD, OPRM1, OPTN, OR10AC1, OR10G7, OR10H3, OR10K1, OR12D1, OR14J1, OR1L6, OR2AE1, OR2F2, OR2G3, OR2T1, OR2T10, OR4C11, OR4E2, OR4K15, OR4Q2, OR4X1, OR4X2, OR51E1, OR51G2, OR51M1, OR51Q1, OR5B3, OR5H1, OR5H14, OR5H6, OR5W2, OR8J2, OR9Q1, OSMR, OSR1, OSR2, OTOL1, OTOP3, OTOR, OXSM, P2RX6, P3H3, P3H4, P4HA2, P4HTM, PAAF1, PABPC1L2A, PABPC4L, PADI6, PAEP, PAGR1, PAH, PALLD, PALM, PAMR1, PAPLN, PARD3, PARD3B, PARVA, PASD1, PAX1, PAX3, PAX7, PBX1, PC, PCBP4, PCDH10, PCDH18, PCDH8, PCDHA3, PCDHB11, PCDHB12, PCDHB13, PCDHB15, PCDHB4, PCDHB5, PCDHGA1, PCDHGA10, PCDHGA11, PCDHGA12, PCDHGA2, PCDHGA4, PCDHGA5, PCDHGA6, PCDHGA7, PCDHGA9, PCDHGB1, PCDHGB2, PCDHGB3, PCDHGB5, PCDHGB6, PCDHGB7, PCDHGC3, PCED1A, PCGF3, PCMTD2, PCOLCE, PCOLCE2, PCSK6, PCYOX1, PDE1A, PDE1C, PDE3A, PDGFD, PDGFRA, PDGFRB, PDIA2, PDIA5, PDLIM3, PDLIM5, PDPN, PDZRN3, PDZRN4, PEAR1, PEG3, PFKM, PFN2, PFN4, PGC, PGM3, PHACTR2, PHACTR3, PHF14, PHGDH, PHLDB1, PHPT1, PHYHD1, PHYHIP, PHYKPL, PIBF1, PIEZO1, PIEZO2, PIGF, PIGL, PIRT, PITX1, PITX2, PIWIL2, PKD1, PKD1L2, PKD2, PKDCC, PKHD1, PKNOX2, PKP1, PLA2G2A, PLA2G5, PLA2R1, PLAC1, PLAC8L1, PLAGL1, PLCD3, PLCE1, PLCZ1, PLEKHA4, PLEKHA5, PLEKHG1, PLEKHG3, PLEKHH2, PLOD2, PLPP1, PLPP3, PLPP7, PLPPR3, PLS3, PLSCR4, PLXNA3, PLXNA4, PLXNB1, PNISR, PNLIPRP2, PNMA5, PNMA8A, PNPLA7, PODN, PODNL1, POGLUT3, POLI, POLR3B, POLR3D, POMGNT2, POMT2, POT1, POTEE, POTEH, POU4F1, POU6F2, PPEF1, PPFIA2, PPFIA4, PPFIBP1, PPFIBP2, PPL, PPM1K, PPP1R12B, PPP1R16A, PPP1R2B, PPP1R3C, PPP1R9A, PPP4R4, PRCD, PRDM6, PRELP, PREX2, PRICKLE1, PRICKLE2, PRIMA1, PRKCA, PRKD1, PRKG1, PRL, PRLR, PROK1, PROM1, PROSER2, PROSER3, PRPF39, PRPF40B, PRPH, PRPH2, PRR16, PRR22, PRR30, PRR32, PRRG3, PRRT2, PRRX1, PRSS16, PRSS3, PRTG, PSEN2, PSMG4, PTCH1, PTDSS2, PTGDS, PTGER2, PTGFR, PTGIS, PTH1R, PTH2R, PTK6, PTK7, PTPN13, PTPN21, PTPN3, PTPN5, PTPRD, PTPRF, PTPRG, PTPRK, PTPRQ, PTPRS, PTPRT, PTPRU, PTPRZ1, PTS, PUM3, PURG, PWWP3A, PXK, PXYLP1, PYGO1, PZP, QRFP, RAB11FIP3, RAB23, RAB40A, RAD1, RAD51AP2, RAD52, RADX, RAET1E, RAI2, RANBP17, RANBP3L, RAPSN, RARB, RARRES2, RASL12, RBFOX2, RBM12B, RBM41, RBM43, RBM4B, RBMS1, RBMS3, RBP1, RCOR3, RDH10, RECK, REP15, RERE, RETNLB, RFLNA, RFPL1, RGL3, RGMB, RGS11, RGS22, RGS9, RGSL1, RHBDF1, RHBDL2, RHOBTB2, RIMS1, RIMS2, RIPPLY1, RMDN2, RNASEH2A, RND2, RND3, RNF146, RNF152, RNF17, RNF180, RNF207, RNF214, RNF8, ROBO1, ROBO2, ROCK2, ROR2, RPAP3, RPGRIP1L, RPL36A, RPP25, RPS6KA6, RRAGB, RRBP1, RSPO1, RSPO2, RSPO3, RTL1, RTL8C, RTL9, RTP3, RUFY2, RUNDC3A, RUNX1T1, RYR2, S100PBP, SAMD12, SAMD4A, SAMD5, SARDH, SARM1, SBF2, SBSPON, SCAPER, SCARA5, SCARF2, SCART1, SCD5, SCG2, SCMH1, SCN7A, SCNN1D, SCRN1, SCUBE1, SCUBE2, SDC1, SDHAF4, SDK1, SEC14L5, SELENBP1, SELENOM, SELENOV, SEMA3B, SEMA3E, SEMA3G, SEMA5A, SEMA5B, SEMA6D, SEPTIN14, SEPTIN8, SERPINA12, SERPINB3, SERPINE1, SERPINE2, SERPINF1, SERPINH1, SERTM2, SESN1, SETBP1, SFRP1, SFRP2, SFTPC, SGCB, SGCE, SGCZ, SH3D19, SH3PXD2A, SH3PXD2B, SHC2, SHF, SHPK, SHPRH, SHROOM2, SHROOM3, SIMC1, SIN3B, SIX6, SKOR1, SLC12A4, SLC13A5, SLC15A1, SLC16A10, SLC16A4, SLC16A7, SLC18A3, SLC19A3, SLC1A2, SLC1A5, SLC22A17, SLC22A25, SLC22A3, SLC22A31, SLC22A9, SLC25A16, SLC25A53, SLC26A4, SLC26A7, SLC2A10, SLC30A4, SLC35C1, SLC35F1, SLC35G2, SLC37A3, SLC38A11, SLC38A4, SLC39A13, SLC39A14, SLC40A1, SLC44A3, SLC4A2, SLC4A3, SLC52A1, SLC5A1, SLC5A12, SLC5A3, SLC5A7, SLC5A8, SLC60A2, SLC6A11, SLC6A15, SLC6A16, SLC6A2, SLC7A4, SLIT2, SLIT3, SMAD6, SMAD9, SMARCA1, SMC5, SMCO2, SMCO3, SMIM10, SMIM21, SMIM45, SMOC2, SMPDL3A, SMPX, SMTN, SMTNL2, SNAI2, SNAP47, SNAPC4, SNED1, SNTA1, SNTG2, SNX21, SOCS2, SOD3, SOHLH2, SORBS2, SORBS3, SOST, SOX5, SOX6, SP140L, SPACA1, SPACA6, SPAG16, SPARC, SPATA18, SPATA20, SPATA6, SPEF2, SPEG, SPESP1, SPICE1, SPIDR, SPIN3, SPINK13, SPINK5, SPO11, SPON1, SPPL2C, SPRY1, SPTBN1, SPTBN2, SPTSSB, SPX, SRARP, SRCIN1, SRPX, SRPX2, SRRM4, SRSF11, SSPN, SSTR1, SSX5, ST3GAL3, ST6GAL2, ST7, ST8SIA5, STAG1, STARD5, STARD9, STC1, STC2, STK36, STMND1, STOML1, STON1, STPG2, STRA6, STRC, STUM, STX2, STXBP1, STXBP5L, SULT1C3, SUPT3H, SVEP1, SWT1, SYCE1, SYDE1, SYDE2, SYNC, SYNE3, SYNM, SYNPO, SYNPO2, SYNPO2L, SYPL2, SYT15, SYT6, SYTL4, SYTL5, TAF1A, TAGLN, TANC1, TARS2, TAS1R3, TAS2R13, TAS2R4, TASP1, TAT, TBC1D16, TBC1D24, TBC1D32, TBC1D8B, TBCK, TBX2, TBX20, TBX4, TBX5, TCEA3, TCEAL3, TCEAL4, TCF21, TCF4, TCF7L1, TCF7L2, TCP11, TCTN1, TCTN2, TDRP, TEAD3, TEX15, TEX51, TFAP2B, TFAP2D, TFAP2E, TFAP4, TGFB1I1, TGFB2, TGFB3, TGFBR3, THBS2, THBS3, THNSL2, THRA, THRB, THSD4, THSD7A, THSD7B, THY1, TIFA, TIGD7, TIMP3, TIMP4, TJP1, TLCD2, TLCD5, TLE2, TLN2, TMC3, TMEM106B, TMEM108, TMEM119, TMEM120A, TMEM132C, TMEM132D, TMEM135, TMEM14A, TMEM178A, TMEM179, TMEM184A, TMEM200C, TMEM237, TMEM247, TMEM45A, TMEM74, TMEM82, TMEM8B, TMEM9, TMEM98, TMTC3, TMTC4, TNFRSF11B, TNFRSF17, TNNT1, TNNT2, TNNT3, TNRC6C, TNS2, TNXB, TOM1L1, TOP6BL, TOX3, TP53BP1, TPCN1, TPD52L1, TPM1, TPM2, TPRX2, TPST1, TRAK2, TRAM2, TRHDE, TRIB3, TRIL, TRIM2, TRIM32, TRIM63, TRIML1, TRIP10, TRIP6, TRMT11, TRMT13, TRMT44, TRNAU1AP, TRO, TRPC1, TRPC4, TRPV1, TRUB1, TSC1, TSGA13, TSHR, TSHZ2, TSPAN5, TSPAN6, TSPAN9, TSSK1B, TTC12, TTC28, TTC9B, TTLL11, TTLL3, TTLL7, TTLL9, TTR, TUB, TUBA4B, TUBA8, TUBB8B, TUBG2, TUBGCP5, TULP3, TUSC1, TWIST1, TWIST2, TWSG1, TYRO3, TYW1B, UACA, UAP1L1, UBQLN3, UGDH, UGT1A7, UGT2B10, UGT3A2, ULK2, UPF3A, UQCC6, USH1G, USH2A, USP30, USP40, USP49, UTP14C, VASN, VAT1L, VCAM1, VCL, VEGFC, VEGFD, VGLL3, VIL1, VILL, VIPR2, VLDLR, VN1R2, VPREB1, VSTM2A, VSTM4, VSTM5, VTN, VWA1, VWDE, WASF3, WDPCP, WDR19, WDR27, WDR31, WDR35, WDR72, WDR86, WDR90, WFDC1, WFDC3, WFDC5, WNT10A, WNT2, WNT5B, WNT9A, WRN, WTIP, WWC2, XYLT2, YAP1, YJEFN3, ZBTB26, ZBTB47, ZBTB7C, ZBTB8A, ZC2HC1A, ZCCHC24, ZCWPW1, ZDHHC13, ZFP28, ZFP3, ZFP62, ZFP69, ZFP90, ZFPM2, ZFTA, ZFYVE9, ZKSCAN4, ZKSCAN7, ZMYM4, ZNF117, ZNF133, ZNF135, ZNF155, ZNF197, ZNF208, ZNF224, ZNF226, ZNF234, ZNF235, ZNF248, ZNF251, ZNF280D, ZNF302, ZNF311, ZNF333, ZNF334, ZNF37A, ZNF391, ZNF395, ZNF397, ZNF404, ZNF415, ZNF423, ZNF429, ZNF43, ZNF441, ZNF454, ZNF462, ZNF471, ZNF501, ZNF512, ZNF512B, ZNF514, ZNF519, ZNF528, ZNF532, ZNF534, ZNF546, ZNF558, ZNF559, ZNF568, ZNF577, ZNF585A, ZNF585B, ZNF594, ZNF605, ZNF606, ZNF608, ZNF618, ZNF623, ZNF638, ZNF641, ZNF658, ZNF660, ZNF662, ZNF664, ZNF665, ZNF692, ZNF7, ZNF70, ZNF704, ZNF705A, ZNF716, ZNF717, ZNF737, ZNF749, ZNF75A, ZNF761, ZNF77, ZNF780B, ZNF782, ZNF785, ZNF793, ZNF813, ZNF83, ZNF835, ZNF84, ZNF846, ZNF850, ZNF862, ZNG1F, ZRANB2, ZSCAN12, ZSCAN20, ZSCAN26, ZSCAN30

Column: 42003_2023_4623_MOESM7_ESM.xlsx-Hofbauer_Cell-Gene
Caption: same genes could be upregulated across several cell types of a similar lineage. All 38,**4**  Supplementary Data 4
Genes (1193): ABCA7, ABI3, ABTB3, ACAA1, ACAP1, ACOD1, ACOT9, ACSL1, ACSL3, ACSL4, ACSL5, ACTR2, ACTR3, ADA, ADA2, ADAM19, ADAM8, ADAP1, ADCY7, ADGRE1, ADGRE2, ADGRE3, ADGRE5, ADGRG5, ADM2, AGO2, AGPAT4, AGTPBP1, AHR, AIF1, AKIRIN1, AKIRIN2, AKNA, ALOX12B, ALOX15B, ALOX5, ALOX5AP, AMN, AMPD2, AMPD3, ANKRD22, ANKRD44, ANP32D, ANPEP, AOAH, AP1S2, APBA2, APBB1IP, APOA4, APOBEC3A, APOBEC3B, APOBR, AQP9, ARAP1, ARAP2, ARF6, ARHGAP15, ARHGAP26, ARHGAP30, ARHGAP4, ARHGAP45, ARHGAP9, ARHGDIB, ARHGEF1, ARHGEF2, ARID5A, ARL4A, ARL4C, ARL5B, ARL8B, ARMH1, ARPC1B, ARPC3, ARPC4, ARRB2, ARRDC2, ASB11, ASTL, ATG16L2, ATG2A, ATP13A3, ATP1B3, ATP2A3, ATP2B1, ATP6V0D1, ATP6V1B2, ATP6V1F, AVPI1, B2M, B3GNT5, B3GNT7, B4GALT1, B4GALT5, BACH1, BACH2, BANK1, BAZ1A, BCL10, BCL11A, BCL11B, BCL2A1, BCL2L11, BCL3, BICDL1, BID, BIN2, BIRC2, BIRC3, BLK, BLOC1S3, BOLA2-SMG1P6, BORCS5, BTBD19, BTG1, BTK, BTLA, BTN1A1, BZW1, C11orf21, C11orf86, C13orf46, C16orf54, C17orf107, C19orf38, C1QL3, C1QL4, C1orf162, C22orf42, C2orf66, C3orf22, C3orf49, C5AR1, C9orf72, CA9, CALHM6, CAMKK2, CAPG, CARD11, CARD16, CARD19, CASP1, CASP9, CCDC18, CCDC190, CCDC71L, CCDC88B, CCDC88C, CCL14, CCL20, CCL3, CCL3L3, CCL5, CCM2, CCNH, CCR1, CCR2, CCR4, CCR5, CCR6, CCR7, CCR8, CCRL2, CD19, CD2, CD207, CD22, CD244, CD247, CD27, CD300A, CD300E, CD300H, CD300LB, CD300LF, CD37, CD38, CD3D, CD3E, CD4, CD44, CD48, CD5, CD52, CD53, CD55, CD58, CD6, CD69, CD7, CD74, CD79A, CD80, CD83, CD86, CD8A, CD96, CDA, CDC42EP3, CDC42SE1, CDC42SE2, CDCA4, CDH23, CDKN1A, CDKN2D, CEACAM7, CELA1, CELF2, CES1, CFP, CGB2, CHD1, CHMP1B, CHP1, CHRNE, CHST11, CHST15, CHST7, CIB1, CIDEB, CIITA, CIMAP1B, CLCF1, CLEC10A, CLEC12A, CLEC17A, CLEC19A, CLEC2B, CLEC2D, CLEC4D, CLEC4E, CLEC5A, CLEC7A, CLIC1, CLN8, CLVS2, CMIP, CMTM6, CNPY3, CORO1A, COTL1, COXFA4L3, CPPED1, CPVL, CRADD, CREM, CRIP1, CRTAM, CRYBG1, CSF3R, CSGALNACT2, CSK, CST7, CSTA, CTNNB1, CTSH, CTSS, CTSW, CXCL16, CXCL2, CXCL8, CXCR4, CXCR5, CYB5R4, CYBA, CYBB, CYFIP2, CYLD, CYRIA, CYRIB, CYTH1, CYTH4, CYTIP, DAND5, DAPP1, DAZAP2, DBNL, DCUN1D3, DDIT4, DDX60L, DEDD2, DEF6, DENND1B, DENND1C, DENND3, DENND4A, DENND4B, DENND5A, DGKD, DHRS9, DIAPH1, DNAAF1, DNAH17, DNAJC4, DNTTIP2, DOCK10, DOCK11, DOCK2, DOCK8, DOK2, DOK3, DOT1L, DPEP2, DPYD, DSC1, DSE, DTHD1, DUSP10, DUSP2, DUSP23, DUSP28, DUSP4, DUSP6, DYNLT1, E2F3, EAF1, EDEM1, EDN2, EEIG2, EFHD2, EHD1, EHD4, EIF2AK3, EIF4E3, ELF4, ELL2, EMB, EMILIN2, EMP3, ENO1, EOLA1, EREG, ERMN, ERN1, ERVK3-1, ETV3, ETV6, EVI2A, EVI2B, FABP6, FAM107B, FAM110A, FAM209B, FAM3D, FBP1, FBXO34, FBXO6, FCAR, FCER1G, FCER2, FCGR3A, FCGR3B, FCHO1, FCMR, FCN1, FCRL1, FCRL2, FCRL5, FCRL6, FCRLB, FERMT3, FES, FFAR1, FFAR2, FGD2, FGD3, FGFRL1, FGL2, FGR, FLNA, FMNL1, FOLR3, FOSL2, FPR1, FPR2, FRAT1, FTH1, FUOM, FXYD5, FYB1, G0S2, G6PD, GAB3, GABRA5, GALP, GAPDH, GBP1, GBP2, GBP5, GCH1, GCNA, GGA2, GGT1, GIMAP7, GJB2, GK, GK3, GK5, GLIPR1, GLIPR2, GLTP, GMFG, GMIP, GNA13, GNA15, GNAT1, GNB5, GNG10, GNG2, GNG5, GNG7, GNLY, GPAT3, GPAT4, GPBAR1, GPCPD1, GPR132, GPR141, GPR160, GPR18, GPR183, GPR55, GPR65, GPR84, GPRIN3, GPSM3, GPX2, GRAP2, GRB2, GRK2, GRK3, GRK6, GSAP, GSTO1, GTPBP1, GZMB, GZMH, GZMK, GZMM, H2AC25, H3-3A, H3C1, HAL, HAVCR2, HBEGF, HCAR3, HCK, HCLS1, HCST, HECA, HELZ2, HFE, HIF1A, HIGD2A, HIVEP1, HIVEP2, HIVEP3, HK2, HK3, HLA-A, HLA-B, HLA-C, HLA-DMA, HLA-DPA1, HLA-DPB1, HLA-DQA1, HLA-DQB1, HLA-DRA, HLA-DRB1, HLA-DRB5, HLA-F, HMGA1, HMX3, HPSE, HS3ST3B1, HSD17B11, HSH2D, HUS1B, ICAM3, ICOS, IDS, IFI30, IFI35, IFNGR1, IFNK, IGL, IKBKE, IKZF1, IKZF2, IKZF3, IL10RA, IL12RB1, IL17C, IL17RA, IL18RAP, IL19, IL1B, IL1RN, IL21R, IL27, IL27RA, IL2RG, IL36G, IL4I1, IL4R, IL6R, IL7R, INPP5D, INSIG1, INSL3, IQSEC1, IRAG2, IRAK1, IRAK2, IRAK3, IRF2BPL, IRF4, IRF5, IRF7, IRF8, IRX4, ISG20, ITGA4, ITGA5, ITGAL, ITGAM, ITGAX, ITGB2, ITGB7, ITK, ITPRIP, IVNS1ABP, IZUMO4, JAKMIP1, JAML, JARID2, JMJD1C, JMJD6, JMY, JOSD1, KBTBD11, KCNA1, KCNA3, KCNAB2, KCNE1, KCNG4, KCNH3, KCNK7, KCNN4, KCTD20, KDM6B, KIF21B, KIR2DL1, KIR3DL2, KLF12, KLHL21, KLHL6, KLRC3, KLRC4, KLRG1, KMO, KRT26, KRT73, KRT86, KYNU, LAIR1, LAIR2, LAMB3, LAPTM5, LAT, LAT2, LCK, LCN8, LCP1, LCP2, LDLR, LFNG, LGALS1, LGALS2, LGALS9, LGALS9B, LILRA5, LILRA6, LILRB1, LILRB2, LILRB3, LIMD2, LIMS1, LINGO3, LIPM, LITAF, LMNB1, LONRF3, LPCAT1, LPXN, LRG1, LRRC25, LRRFIP1, LRRK2, LSP1, LST1, LTA, LTA4H, LTB, LY86, LY9, LYN, LYPD3, LYSET, LYST, LYZ, MACROH2A1, MAFB, MAFG, MALT1, MANBA, MAP1S, MAP2K1, MAP2K3, MAP3K2, MAP3K8, MAP4K1, MAPK6, MAPK7, MAPKAPK2, MAPKAPK3, MARCHF3, MARCKSL1, MARCO, MBOAT4, MBOAT7, MBP, MCEMP1, MCIDAS, MCL1, MCUB, MEFV, MEGF9, MELTF, METRNL, MFNG, MFSD2A, MGAM, MGAT1, MICB, MLKL, MNDA, MOB3A, MPEG1, MPP1, MPP7, MRPL54, MS4A1, MS4A13, MS4A7, MSN, MT1H, MT2A, MTF1, MTHFD2, MTHFS, MTMR14, MTMR8, MVD, MX2, MXD1, MYD88, MYL12BP2, MYO1F, MYO1G, MYO9B, NAAA, NABP1, NAF1, NALF2, NAMPT, NANS, NAT8, NBEAL2, NBPF10, NBPF14, NBPF19, NCF1, NCF2, NCKAP1L, NCOR2, NCR1, NCR3, NCR3LG1, NFAM1, NFKB1, NFKB2, NFKBIA, NFKBID, NFKBIE, NGB, NHLRC1, NIBAN1, NIBAN3, NINJ1, NINJ2, NIPAL4, NKG7, NLRC3, NLRC5, NLRP12, NLRP3, NLRP6, NOCT, NOD2, NPIPB15, NR4A3, NRGN, NRIP1, NRIP3, NRROS, NUMB, NUP210, OASL, OLIG1, OLIG2, OLR1, OR12D1, OR1L6, OR3A1, OR5W2, ORM1, OSBPL8, OSCAR, OSM, OXCT2, OXSR1, P2RX5, P2RX7, P2RY10, PABPC1, PABPC1L, PABPC3, PADI4, PADI6, PAEP, PAK1, PARP15, PARVG, PASK, PATL2, PAX5, PBX4, PCDHA3, PDCL2, PDE4A, PDE4B, PDE4D, PDE7A, PEDS1, PELI1, PELI2, PFKFB3, PFN1, PGK1, PGLYRP2, PHACTR1, PHF20, PHLDA1, PI4K2A, PIERCE1, PIK3AP1, PIK3CD, PIK3CG, PIK3R5, PILRA, PILRB, PIM2, PIM3, PIP5KL1, PITPNC1, PITPNM1, PKM, PLAAT1, PLAAT4, PLAC8, PLAGL2, PLAUR, PLCB2, PLCG2, PLEK, PLEKHA2, PLEKHB2, PLEKHM1, PLEKHO1, PLEKHO2, PLK3, PLXDC2, PLXNC1, PMAIP1, PMEPA1, PNP, PNPLA8, PNRC1, POLB, POTEA, POU2F2, POU5F1B, PPEF2, PPIF, PPP1R15B, PPP1R16B, PPT1, PRAM1, PRDM1, PRELID1, PREX1, PRF1, PRG3, PRKAG2, PRKCB, PRKCD, PRKCQ, PRKX, PRNP, PRODH2, PROK2, PRR13, PRR7, PSAP, PSEN1, PSMA6, PSMB10, PSMB8, PSMB9, PSME2, PSTPIP1, PSTPIP2, PTAFR, PTGER4, PTGS2, PTK2B, PTPN22, PTPN6, PTPRC, PTPRE, PTPRJ, PYCARD, PYHIN1, RAB29, RAC2, RAP1GAP2, RAPGEF6, RARA, RASAL3, RASGEF1B, RASGRP1, RASGRP2, RASGRP4, RASSF2, RASSF3, RASSF5, RBKS, RBM38, REL, RELB, RELT, RENBP, RETN, RFLNB, RFX2, RGS1, RGS14, RGS19, RGS2, RHBDF2, RHCG, RHOF, RHOG, RHOH, RILPL2, RIN3, RINL, RIPK2, RIPOR2, RIT1, RNASE6, RNASET2, RNF103-CHMP3, RNF125, RNF149, RNF166, RNF19B, ROGDI, RPS16, RPS21, RPS6KA1, RRP12, RTP5, RUBCNL, RUNX1, RUNX3, RXRA, S100A10, S100A11, S100A12, S100A14, S100A4, S100A8, S100A9, S1PR4, SACK1G, SAMD3, SAMHD1, SAMSN1, SASH3, SAT1, SATB1, SBNO2, SC5D, SCLT1, SCML4, SCNM1, SDCBP, SEC24A, SECTM1, SELL, SELPLG, SEMA4D, SEPTIN1, SEPTIN6, SERP1, SERPINA1, SERPINA12, SERPINA2, SERPINB1, SERPINB2, SERPINB8, SERPINB9, SESN2, SGK3, SH2B3, SH2D2A, SH3BGRL3, SH3BP1, SH3BP2, SHISAL2A, SHKBP1, SIGIRR, SIGLEC10, SIGLEC12, SIGLEC14, SIGLEC7, SIGLEC9, SIPA1L1, SKAP1, SKAP2, SKIL, SLA, SLA2, SLAMF7, SLC11A1, SLC12A6, SLC15A3, SLC16A3, SLC16A6, SLC22A13, SLC24A4, SLC2A3, SLC2A6, SLC35E4, SLC37A2, SLC38A12, SLC39A8, SLC43A2, SLC43A3, SLC4A7, SLC68A1, SLC6A6, SLC7A3, SLC7A5, SLC7A7, SLC8B1, SLC9A8, SLC9B1, SLCO3A1, SLCO4A1, SLFN11, SLN, SMAP2, SMCHD1, SMIM1, SMIM31, SNAI1, SNN, SNTG2, SNX10, SNX20, SOD2, SORCS2, SORL1, SP140, SPAG4, SPAG5, SPATA2L, SPDYA, SPI1, SPIB, SPN, SPNS3, SPOCK2, SPOPL, SPTBN5, SRARP, SRC, SRGN, SSH2, SSTR4, ST3GAL1, ST6GALNAC2, STARD4, STAT1, STAT4, STAT5A, STK10, STK17A, STK17B, STK38L, STK39, STK4, STK40, STRC, STX11, STX1A, STXBP2, SUN2, SUSD3, SYAP1, SYK, SYN1, SYNJ2, SYTL1, SYTL3, TAAR5, TACC3, TAF4B, TAGAP, TALDO1, TAMALIN, TAP1, TAP2, TAS2R43, TATDN2, TBC1D10C, TBC1D30, TBC1D8, TBK1, TBXAS1, TCF7, TCIRG1, TCP11, TEDC1, TENM1, TES, TESPA1, TET2, TEX54, TFF1, TGFB1, TGIF1, THAP2, THBD, THBS1, THEMIS, THEMIS2, TIAM1, TICAM1, TICAM2, TIGIT, TIMP1, TINF2, TKT, TLE3, TLNRD1, TLR2, TMC8, TMCC3, TMEM102, TMEM127, TMEM131L, TMEM151A, TMEM154, TMEM156, TMEM158, TMEM170B, TMEM238L, TMEM244, TMEM38B, TMEM71, TMIGD2, TMPRSS11B, TMSB4X, TNF, TNFAIP3, TNFAIP8, TNFRSF10B, TNFRSF13B, TNFRSF13C, TNFRSF17, TNFRSF1A, TNFRSF1B, TNFRSF4, TNFRSF9, TNFSF13B, TNFSF14, TNFSF8, TNIP1, TNIP3, TOM1, TOR4A, TOX, TP53BP2, TP53INP2, TPM3, TPMT, TRABD, TRABD2A, TRAF1, TRAF3, TRAF3IP3, TRAF4, TRAPPC2B, TREM1, TREM2, TRIM22, TRIM25, TRIM38, TRIM50, TRMT6, TSPAN32, TSPO, TSPOAP1, TTC39C, TTC7A, TUBA4A, TUBA8, TUT7, TXK, TYMP, TYROBP, U2AF1, UBALD2, UBAP1, UBASH3A, UBE2D1, UBXN11, UCP2, UGT2B10, UGT3A2, UPK1A, UPP1, USP3, USP36, VASP, VAV1, VDR, VENTX, VIM, VMP1, VNN1, VNN2, VPS37B, VSTM1, WAS, WDFY4, WDR1, WDR88, WNT10B, WTAP, YPEL5, ZAP70, ZBP1, ZBTB43, ZC3H12A, ZEB2, ZFY, ZNF124, ZNF267, ZNF296, ZNF385A, ZNF467, ZNF469, ZNF674, ZNF705A, ZNF710, ZNF831, ZNF837, ZSWIM6, ZYX
